Paper: PMC13510680
Gene lists read by software from the paper's tables and supplementary files (Rummagene). Names were converted to human gene symbols, whatever the organism studied; row order is not kept.

Column: sciadv.aeg8792_sm.pdf-4-Unnamed_1
Genes (5): ATP5F1A, HSPA8, NDUFA9, SDHA, VCL
